Paper: PMC4267206
Source: Rummagene, which extracts columns of genes from supplementary tables. Genes are given as human symbols even where the study used another organism, and not in the table's order.

Column: Table2.XLSX-Table_S2-Gene_Name
Caption: by at least 0.75-fold (232 genes) after application of the inhibitor (Supplementary Material: Table **S2**)  Differential expression analysis (minimum 1.5-fold change)  Click here for additional data file
Genes (753): ABCD3, ABHD14A, ABHD14B, ABHD3, ABHD5, ACOT9, ACSL4, ACVR1B, ADAM22, ADAMTS6, ADAMTSL3, ADGRD1, AFAP1, AFDN, AGL, AGO4, AGPAT3, AHR, AK1, AKAP13, AKT1, ALCAM, ALG3, AMOTL1, ANAPC11, ANK2, ANKFY1, ANKLE2, ANKRD50, ANLN, ANOS1, AP1S2, AP3S2, APAF1, APBB3, APPL1, ARHGAP1, ARHGAP42, ARHGEF10, ARHGEF10L, ARHGEF7, ARID4B, ARK2N, ARL13B, ARL15, ARL16, ARMC1, ARRDC4, ASAP2, ATF3, ATP11A, ATP5F1D, ATP5IF1, ATP5MC2, ATP7A, ATP8A1, ATRAID, ATRNL1, ATRX, AUTS2, B3GNT5, B4GALT6, BACH1, BCAT1, BCL7A, BEND2, BICD2, BMF, BMPR1A, BRI3BP, C11orf96, C12orf57, C2CD2L, C2orf69, C5orf24, CAB39, CABLES1, CACNA2D1, CAMK2B, CAMK2G, CAMKK2, CAMSAP2, CAMTA1, CARNMT1, CASD1, CAVIN3, CBFB, CBLB, CCDC117, CCDC127, CCDC186, CCDC25, CCDC50, CCDC6, CCN4, CCT7, CD109, CD164, CD2AP, CD58, CD99L2, CDC14A, CDC26, CDC42BPA, CDC73, CDCP1, CDK17, CDK19, CDK5RAP3, CDR2, CELF1, CEMIP, CEMIP2, CENPA, CENPK, CENPV, CEP162, CEP170B, CEP43, CEP89, CERK, CGAS, CGGBP1, CHAMP1, CHD6, CHFR, CHORDC1, CHRNA5, CHSY3, CKAP4, CLCN6, CLDN12, CLDN2, CLEC16A, CLPX, CMPK1, CNOT12, COA3, COASY, COL26A1, COMMD6, COX14, COX4I1, CPLANE1, CPT1A, CREB1, CREBRF, CRIM1, CRK, CRPPA, CRYM, CSRP1, CTC1, CTIF, CTNNAL1, CXXC1, CYBA, CYLD, CYP21A2, CYP2U1, CYRIA, CYTH3, DAAM2, DAB2, DAD1, DCHS1, DCP1A, DCPH1, DCUN1D1, DDI2, DDX6, DEPDC4, DESI2, DGKD, DGKE, DHX29, DIO2, DIPK2A, DLC1, DNAJB4, DNAJB9, DNAJC6, DOCK1, DOCK4, DPH6, DTL, DUS4L, DUSP22, DYNC1LI2, DYRK1A, E2F7, ECHDC3, EEF2K, EFNB2, EFR3A, EGLN1, EGLN3, EHD4, ELMOD2, EMC4, EMILIN1, EML1, ENPP1, EPB41L5, EPG5, ERC1, ERCC4, ERCC6, ERCC6L2, ERMP1, ERO1B, ETS1, EXOC5, EXOSC5, EXT2, EYA1, FADD, FAF1, FAM114A1, FAM168B, FAM169A, FAM171A1, FAM174B, FAM20A, FAM219A, FAM50B, FASN, FBXL17, FBXL3, FBXO25, FER, FGD6, FKBP11, FMC1, FNBP1L, FNDC3A, FNIP1, FNIP2, FOXN3, FOXO1, FRMD4A, FSTL1, FYCO1, FZD4, FZD6, G2E3, GABRA2, GAK, GALC, GALNT13, GALNT2, GALNT7, GARRE1, GBE1, GCLM, GEN1, GFOD1, GID8, GJC2, GLCCI1, GLI2, GLS, GMFB, GNA11, GNB4, GNS, GOLM1, GOPC, GPAT2, GPATCH2, GPATCH3, GRB10, GRINA, H2AZ2, HACD2, HDDC3, HDHD3, HECTD2, HELZ2, HHAT, HHLA2, HID1, HINT2, HIPK3, HIVEP2, HMGA2, HMGCS1, HSPA12A, HTATSF1, HTRA2, HYCC1, HYPK, IDE, IFI30, IL1RAP, IL4R, INKA1, INPP5A, IPO8, IQGAP2, IRS4, ITCH, ITPK1, ITPRID2, ITPRIPL2, JADE3, JAK2, JAZF1, JTB, KANSL2, KCTD5, KDM1B, KDM4C, KDSR, KEAP1, KIAA0825, KIAA0930, KIAA1549, KIF14, KIF16B, KLHL11, KLHL5, KNL1, KPNA5, KRAS, LAMA5, LAMTOR2, LATS1, LATS2, LCLAT1, LCOR, LDAH, LDB2, LDHD, LEPROT, LGALSL, LIN52, LIN7A, LMBRD2, LMTK2, LPIN1, LPL, LPP, LRBA, LRCH2, LRCH3, LUZP1, MAGI3, MAML1, MAN1A1, MAN1A2, MAN1B1, MAN2A1, MANEA, MAP3K13, MAP3K3, MAPK9, MAPKBP1, MAPRE2, MAST2, MBNL1, MDFIC, MED13L, MEF2A, MESD, MEST, MFHAS1, MFSD11, MGAT3, MICAL3, MICU2, MIEF1, MIER3, MIGA1, MINPP1, MITD1, MLLT1, MLLT3, MMD, MMP16, MPV17L2, MRPL16, MRPL17, MRPL2, MRPL28, MRPL34, MRPL35, MRPL51, MRPS12, MSRB3, MTF1, MTM1, MTMR10, MTMR12, MTMR9, MTR, MTSS1, MTX1, MVD, MXD4, MYBL1, MYG1, MYNN, MYO5A, MYO6, NAB1, NAPG, NAXE, NBEA, NCOA2, NCOR1, NDFIP2, NDUFA8, NDUFAB1, NDUFB3, NEDD4, NEDD9, NEK7, NFE2L2, NFIA, NFX1, NHLRC3, NHP2, NIPA1, NLK, NNT, NOTCH1, NPDC1, NR1D2, NR3C2, NR4A3, NRIP1, NRP1, NRP2, NSD2, NUAK1, OGA, OGFRL1, OLFM3, OSBPL11, OSMR, OSTF1, OTULINL, PACSIN2, PALM2AKAP2, PALS1, PAN3, PANK3, PARD3B, PARG, PARP12, PARS2, PARVA, PARVB, PBDC1, PCDH17, PCDH20, PCMTD1, PDGFRA, PDK1, PDP1, PDRG1, PEX2, PGM2L1, PGR, PHAX, PHIP, PHKG1, PHLDA3, PHLPP2, PHPT1, PICALM, PIGC, PIK3CA, PIKFYVE, PIN4, PITPNC1, PLA2G4A, POLK, POLR2G, POSTN, PPCS, PPDPF, PPFIA1, PPP1R2, PPP1R26, PPP1R3D, PPP2R5D, PPP6R3, PRELID3B, PREX1, PRICKLE1, PRKCA, PRKCI, PRRC1, PRUNE1, PSMB4, PSMC3IP, PSMD4, PTBP2, PTDSS1, PTPN21, PTRH2, PTS, PUM2, PXN, PYROXD2, QPCTL, RAB11FIP4, RAB12, RAB22A, RAB3GAP2, RAB4A, RAB8B, RAD23A, RAP2A, RAP2C, RAPGEF2, RASA3, RASGRP1, RASSF3, RASSF8, RBL1, RBM12, RBM15, RBMS1, RECK, RELL1, RETSAT, REV3L, RFX7, RGS12, RHOBTB1, RHOG, RIC1, RICTOR, RNF141, RNF144B, RNF150, RNF151, RNF207, RNF38, RNGTT, ROBO1, ROR2, RP2, RPAP1, RPL13, RPL13A, RPL22, RPL24, RPL29, RPL35A, RPRD1B, RPS11, RPS15, RPS26, RPS28, RPS6KA3, RRP8, RTKN2, RUVBL2, S100A4, SAMHD1, SAMTOR, SATB2, SBNO1, SCD, SCOC, SEC23A, SEC24C, SEC24D, SEC61A1, SENP7, SF3B5, SFMBT2, SFT2D2, SGMS1, SH3D19, SH3RF3, SHH, SIRT5, SKIL, SKP2, SLAIN2, SLC10A7, SLC17A5, SLC30A7, SLC30A9, SLC37A3, SLC39A10, SLC40A1, SLC41A2, SLC4A10, SLC5A3, SLC66A2, SLC67A2, SLC6A6, SLC7A11, SLC9A6, SMC5, SMCR8, SMIM14, SMPD1, SMURF1, SNORC, SNRK, SNRNP27, SNX16, SNX18, SNX22, SNX8, SOCS6, SORBS1, SP3, SPART, SPIRE1, SPOCK2, SPOPL, SPRED2, SPTLC1, SQLE, SRA1, SRGAP1, STARD9, STAT1, STK24, STK3, STK38, STK4, STON1, STRN, STXBP6, SUPT7L, SUSD6, SYF2, SYT4, TAFA5, TAGLN, TAOK1, TAPT1, TARS2, TBC1D14, TBC1D22A, TBX20, TEAD1, TEPSIN, TFRC, TGFBR2, TIMM10, TIMP3, TLK1, TMEM141, TMEM168, TMEM181, TMEM184B, TMEM184C, TMEM186, TMEM216, TMEM234, TMEM67, TMPO, TMTC1, TMTC2, TMTC4, TMUB1, TMX3, TNFAIP8, TNFSF10, TNKS, TNPO1, TOMM5, TP53INP1, TP53RK, TPCN2, TPP2, TRADD, TRAF5, TRAF6, TRAK1, TRAK2, TRIB2, TRIM2, TRIM23, TRIM25, TRIO, TRIP12, TRMT10B, TRPC1, TRPM7, TSHZ3, TSPAN10, TSPAN5, TSPAN9, TSTD2, TTBK2, TTC39B, TTC39C, TTI2, TTYH3, TUBE1, TUT4, TVP23A, TWF1, TXNRD2, UAP1L1, UBL3, UBP1, UBR1, UBR2, UBTD2, UCP3, UGCG, UGDH, UQCC2, UQCR10, UQCRQ, USP44, USP53, USPL1, VANGL1, VCAN, VCPIP1, VEGFA, VGLL4, WASF3, WNT7B, WWC3, WWTR1, YPEL1, ZBED4, ZBTB21, ZBTB34, ZBTB41, ZC3H12B, ZC3H7B, ZC3HAV1, ZCCHC2, ZDBF2, ZDHHC17, ZDHHC20, ZEB2, ZNF217, ZNF281, ZNF292, ZNF318, ZNF365, ZNF367, ZNF507, ZNF593, ZNF800, ZNF827, ZSWIM6

Column: fnins-08-00409.nxml--Gene
Caption: MicroRNA Assay Kit (Applied Biosystems) was used for reverse transcription and real-time qPCR of miR-**2**  Differential expression testing of predicted target genes using RNA-seq and DE-Seq2NR4A3BTG1CHD2CRKLELAVL2HMGB1NEGR1LINGO2TLK2
Genes (9): BTG1, CHD2, CRKL, ELAVL2, HMGB1, LINGO2, NEGR1, NR4A3, TLK2

Column: Table3.XLSX-Table_S3-Gene_Name
Caption: of both treatments, with response magnitudes of at least 1.5-fold up or down (Table **S3**)  Overlap analysis: genes that respond to both song stimulation (auditory forebrain) and miR-2954 inhibition (G266 cell line)  Click here for additional data file
Genes (44): ARHGEF7, B4GALT6, BCL7A, BICD2, C5orf24, CAMTA1, CAVIN3, CHD6, CHORDC1, COX14, CTNNAL1, DEPDC4, FBXL3, HACD2, HECTD2, HIVEP2, HSPA12A, KCTD5, LCOR, MAPKBP1, MRPL34, NDUFA8, NDUFB3, NR4A3, OSTF1, PANK3, PHIP, POLR2G, PRKCA, RBMS1, RPL13A, RPL29, RPL35A, RPRD1B, RPS11, SATB2, SLC4A10, SNRK, TWF1, UQCR10, UQCRQ, ZBTB34, ZDHHC17, ZEB2
